Paper: PMC7289993
Source: Rummagene, which extracts columns of genes from supplementary tables. Genes are given as human symbols even where the study used another organism, and not in the table's order.

Column: Table_3.docx-0-ILMN_Gene
Caption: strong upregulation of TNF-α signaling via the NFκB pathway in shLAPTM5 cells (Figure 4A; **Supplemental Table 3**)  Click here for additional data file
Genes (29): TAP1 NFKB1 IL11 NFKBIA BCL3 NR4A2 SOD2 BDKRB1 TFPI2 IL15 CCL2 RELB TNFAIP3 CD44 IL6 PTGS2 NFKB2 CSF3 IRF1 TGM2 IER3 IRF7 IL1A CXCL8 F3 IL1B CD74 CSF2 TNF
